Paper: PMC8261504 (part 51 of 183)
Source: Rummagene, which extracts columns of genes from supplementary tables. Genes are given as human symbols even where the study used another organism, and not in the table's order.

Column: ADVS-8-2101458-s013.xlsx-S_Table_8_3_GSE21032-Unnamed_102
Caption: Supporting Table 8.3  Click here for additional data file
Genes (879): ABCA1, ABCA2, ABCB7, ABCD1, ABO, ACAA2, ACOT2, ACTN1, ADAM10, ADAM20, ADAMDEC1, ADCY10, ADCY6, ADGRG1, ADGRL1, ADM, ADRM1, AHNAK, AHR, AJUBA, AK1, AKAP13, AKAP9, ALDH3A2, ALDH3B2, ALG13, ALOX5, ALOX5AP, AMPD3, ANKMY2, ANKRA2, ANKRD1, ANXA5, AP2A2, AP3M2, APOD, APOE, APOL6, APP, AREG, ARHGAP29, ARHGEF10, ARID5B, ARL6, ASB1, ASF1A, ASS1, ATAD2, ATG16L1, ATP5F1B, ATP5PB, ATP5PO, ATP6V0A2, AURKB, AUTS2, B4GALT3, BACE1, BACH1, BAG6, BBX, BCAR1, BCL10, BCL2, BCL2L14, BDKRB2, BET1, BHLHE40, BICD2, BID, BIRC5, BLM, BMERB1, BMP2, BMP7, BNIP3, BPI, BRCA2, BST2, BTBD3, BTK, C11orf58, C1QA, C1QTNF6, C1RL, C1S, C3AR1, C9orf40, C9orf78, CABP1, CACNA1B, CACNG5, CACYBP, CAD, CADM4, CALCA, CAPRIN1, CASP9, CAV2, CBX5, CCL17, CCL3, CCNA2, CCNB1, CCNB2, CCNC, CCND2, CCNE1, CCNF, CCR10, CCR2, CCS, CD177, CD244, CD36, CD4, CD55, CD59, CD80, CDC27, CDC42EP2, CDC50B, CDC7, CDCA7L, CDH10, CDH13, CDH2, CDH22, CDK19, CDKN1A, CDKN1C, CDT1, CENPE, CENPP, CEP164, CES2, CFAP298, CFD, CFDP1, CH25H, CHAC1, CHCHD2, CHD2, CHGB, CHMP1B, CHN1, CHST11, CKAP2, CKM, CKS1B, CKS2, CLDN7, CLINT1, CLK1, CLN6, CLOCK, CLPTM1, CMBL, CMSS1, CNOT8, CNTN6, COL3A1, COL4A2, COL4A6, COL5A2, COL9A3, COMT, COX6C, COX7C, CRACD, CRIM1, CRIP1, CRISP3, CSE1L, CSF1, CSF1R, CSF2RB, CSNK1D, CST3, CSTA, CTNNB1, CTNS, CTR9, CTSB, CTSC, CTSS, CTSW, CTTN, CUL5, CXCL14, CXCR4, CYP2A6, CYP2C8, CYP39A1, CYSLTR2, CYYR1, DALRD3, DBP, DCK, DCTN5, DCTN6, DDX47, DDX52, DEFB1, DEK, DEPDC1, DHCR24, DHCR7, DHRS3, DLG1, DNAI7, DNAJC21, DNAJC9, DNALI1, DOCK10, DOCK4, DTX3, DUOX2, DUSP7, DUSP8, DYRK2, EDA, EDIL3, EEF1AKMT1, EFNA1, EHD1, EHF, EIF2S2, ELL, ELMO1, ELOA, ELOC, ELP2, EMC8, ENDOD1, ENG, ENO1, EPB41L2, EPHX1, ERCC6, ERRFI1, EWSR1, EXOC6, F10, FA2H, FABP5, FAM3A, FANCG, FAS, FBL, FBP1, FBXL7, FBXW2, FDXR, FGD3, FGD4, FGF12, FGFR2, FGFR4, FH, FHL2, FKBP1B, FKBP2, FKBP9, FLII, FNBP1L, FOXJ2, FOXN3, FRAS1, FUBP1, FZD8, G6PD, GABPB2, GABRA6, GABRG1, GADD45B, GALNT3, GALNT7, GANAB, GAPDH, GART, GAS6, GCH1, GCKR, GDF11, GEMIN5, GFER, GFUS, GIMAP5, GJE1, GK5, GLMN, GNAS, GNG4, GNMT, GNS, GOLGA4, GOLGA8H, GOLPH3, GOLPH3L, GOSR1, GPC1, GPD1L, GPM6A, GPR171, GPR173, GPR183, GPR20, GPR39, GPX8, GSDMC, GSPT2, GSTA2, GTF2H1, GTPBP4, GTSE1, GXYLT2, GYPC, GZMA, H1-10, H2BC12, H2BC21, H3C1, H3C11, H3C12, HACL1, HAND1, HCLS1, HDC, HEXIM1, HEY1, HGFAC, HGH1, HHEX, HIF1A, HLA-C, HMGB1, HMGCL, HMGCS1, HMOX1, HNRNPA1, HOXA1, HOXB1, HPCAL1, HRAS, HRH1, HS3ST6, HSD11B2, HSPB8, HSPG2, HSPH1, HTR5A, HTRA2, HTT, ICA1L, ID4, IDE, IER3, IFI44L, IFNA8, IFNB1, IFNGR1, IGFBP3, IGK, IL10, IL15, IL16, IL1R2, IL1RN, IL33, INSIG1, IQGAP3, IRF7, IRF9, IRS1, ITGA11, ITGA9, ITGAV, ITGB1, ITGB4, ITPR2, JUN, KAT2B, KCNC1, KCNE4, KCNF1, KCNG4, KCNK5, KCTD7, KDM3B, KDM5B, KHK, KHNYN, KIAA0513, KIAA1143, KIFC1, KIR2DL1, KLC1, KLF11, KLF2, KLF4, KLF9, KLHL11, KPNA2, KPNB1, KRAS, KRT15, KRT23, KRT5, KRTDAP, LAMA4, LAMA5, LAMP2, LAMTOR5, LARP4B, LCLAT1, LDB2, LDB3, LDHB, LEF1, LGALS1, LGALS4, LITAF, LMAN2, LMO4, LOXL1, LRCH4, LRP1, LSS, LTK, LTN1, LY9, LYN, LYST, LYZ, MAD2L1, MAFF, MAGEA1, MAML3, MAN1A1, MANBA, MAOB, MAP3K1, MAP4K1, MAPK10, MAPK13, MAPK8, MAPKAPK3, MAPKBP1, MAPT, MAX, MBD1, MCM4, MCM7, MDM4, MEAF6, MED26, MED6, MFSD2A, MFSD6, MID1IP1, MLH1, MLST8, MMD, MMP1, MMP11, MMP16, MN1, MORN5, MPHOSPH8, MR1, MRC1, MRPL3, MRPL34, MRPL42, MRPL53, MRPS27, MT-ND6, MT1X, MTLN, MTSS2, MVP, MYBL2, MYC, MYH11, MYH9, MYO6, MYO9B, N4BP1, N4BP3, NACC2, NAGA, NAPSA, NASP, NBL1, NCAM2, NCK1, NDRG1, NDUFA9, NDUFAF4, NECTIN4, NELL2, NEU3, NF1, NF2, NFATC1, NFIB, NFKBIZ, NFS1, NGDN, NGFR, NHERF1, NHP2, NIM1K, NKTR, NKX2-5, NME7, NOS2, NPRL2, NPRL3, NR1H4, NR5A2, NRDC, NRIP1, NRM, NRXN3, NSUN7, NT5C1B, NTS, NTSR2, NUBPL, NUCB2, NUDT15, NUDT4, NUDT5, NUFIP2, NUMB, NUP188, NUP43, NUP85, NUP88, ODC1, OGFOD1, OGG1, OIP5, OLFML2A, OLR1, OR1S1, OR9A4, OTC, OTULIN, OTULINL, OVOL2, P2RY13, P4HA1, PACRGL, PAM, PAPSS1, PARD6B, PAWR, PAX1, PC, PCK1, PCNA, PDCD6, PDCL3, PDGFRA, PDHB, PDX1, PEG3, PELI2, PEPD, PER1, PGAM1, PGM1, PHGDH, PHLDA1, PIGA, PIGP, PIK3C2G, PIK3R3, PITPNA, PIWIL2, PKP3, PLAA, PLAAT2, PLAUR, PLCB1, PLCG1, PLCXD1, PLEC, PLEKHH1, PLLP, PLP1, PLSCR1, PMAIP1, PMEPA1, PNKP, PNRC1, POLR2F, POLR2J, POMC, PPFIBP2, PPP1R3C, PPP2CA, PRKACG, PRKAG2, PRKAR1A, PRKCZ, PRMT5, PRX, PSKH1, PSMA3, PSMA6, PSMA7, PSMB7, PSMB9, PSMD1, PSMD9, PSME2, PSTPIP1, PTAFR, PTCH1, PTEN, PTGER2, PTGER4, PTP4A1, PTTG1, PUDP, PYCR1, QPCT, RAB25, RAB27A, RAB29, RAB3A, RAB3IP, RAB5A, RABGAP1L, RAD50, RAD51, RAD51B, RAMP1, RANGAP1, RAP1B, RASGRF2, RASGRP1, RBBP4, RBFOX1, RBM33, RBM39, RBMS3, RBMX, RBPMS, RCAN1, RCBTB1, RECQL4, RELA, RETNLB, RFC5, RHBDL1, RIC8B, RICTOR, RIF1, RIMKLB, RIOX2, RNF125, RNF2, RNF220, RNF5, RNGTT, RPA3, RPL39, RPLP0, RPLP1, RPS13, RPS18, RPS28, RPS6KB1, RPS7, RPSA, RRAS2, RRM1, RRP36, RUFY4, RUNX1T1, S100A4, S100P, SAC3D1, SACS, SDC4, SEC14L1, SEC23A, SEC24A, SELENBP1, SEMA3C, SEMA6D, SENP3, SERHL2, SERPINE1, SERPINI1, SEZ6L, SFI1, SFMBT1, SFTPA1, SHC1, SHMT2, SINHCAF, SIX2, SLC10A3, SLC12A6, SLC15A3, SLC16A3, SLC22A4, SLC23A1, SLC25A1, SLC25A19, SLC25A37, SLC25A40, SLC25A44, SLC26A4, SLC27A2, SLC5A3, SLC6A8, SLC7A3, SLC9A2, SMAP2, SMARCA2, SMIM15, SMO, SNRNP40, SNRPE, SOCS3, SOS1, SOX12, SPARCL1, SPINK6, SPOCK2, SPON2, SPP1, SPRY2, SPTLC1, SRGAP2, SRSF11, SRSF3, SRSF4, SSR1, SSX2IP, ST3GAL5, ST8SIA5, STAG2, STAG3, STAP1, STAT4, STK25, STK26, STOM, SULT2A1, SUSD3, SUSD4, SUSD6, SYNGR1, SYTL1, SYTL2, SZT2, TAF10, TAF9B, TBP, TBPL1, TCEA1, TCTA, TESC, TESMIN, TEX2, TFDP2, TFPI, TGFB1, TGFB3, TGIF2, THOC1, THYN1, TIMELESS, TIMM17A, TINF2, TIPARP, TLE4, TLR1, TM7SF2, TMEM147, TMEM37, TMEM44, TMEM53, TMEM59, TMEM71, TNFAIP1, TNFAIP6, TNFAIP8, TNFRSF10A, TNFRSF10B, TNFRSF11B, TNNI3, TOM1L1, TOP1, TOPORS, TOR1AIP1, TPD52, TPP1, TPR, TRAM1, TRAPPC14, TRAPPC2, TRAPPC8, TRIL, TRIP6, TRMT10C, TSFM, TSPAN12, TSPAN13, TTC3, TTC39B, TTLL5, TTR, TUBA1A, TUBB4B, TUBGCP3, TXN2, TYMS, UBA2, UBA52, UBA7, UBE2C, UBE2L6, UBE4B, UCP1, UNC93B1, UQCRFS1, USP29, USP48, VAMP7, VASP, VCL, VPS35L, VPS39, VSIG10, VWF, WARS1, WDR33, WDSUB1, WFDC5, WNT3A, WNT5A, XPO1, XRN1, YPEL1, YWHAB, YWHAQ, ZCCHC24, ZFHX3, ZFP36L2, ZFYVE1, ZG16, ZNF114, ZNF146, ZNF148, ZNF165, ZNF211, ZNF212, ZNF229, ZNF253, ZNF296, ZNF468, ZNF518A, ZNF541, ZNF613, ZNF620, ZNF622, ZNF688, ZRANB2, ZSCAN12, ZWILCH, ZXDC

Column: ADVS-8-2101458-s013.xlsx-S_Table_8_3_GSE21032-Unnamed_103
Caption: Supporting Table 8.3  Click here for additional data file
Genes (866): AARS1, ABAT, ABCD2, ABHD5, ABRAXAS1, ACE, ACKR3, ACSL1, ACTG1, ACTN4, ACTR2, ACVR1B, ACYP1, ADAM15, ADAMTS15, ADD3, ADGRG1, ADGRL3, AGBL5, AKAP1, AKAP12, AKAP13, AKT1S1, ALB, ALDH18A1, ALDH7A1, ALDH8A1, ALG11, ALG8, AMD1, AMIGO3, ANKMY1, ANKRD46, ANKRD9, AP1B1, AP4E1, AP4M1, APBB1IP, APC2, APOH, ARAP2, ARFGEF3, ARHGAP26, ARHGEF12, ARHGEF39, ARID5B, ARL2, ARL4C, ARLN, ARNT2, ASAP1, ASB15, ASB4, ASXL2, ATP1B1, ATP1B4, ATP5F1B, ATP5F1E, ATP6V0D1, AVPI1, B4GALT1, B4GALT2, BABAM1, BABAM2, BANF1, BCHE, BEX4, BIRC2, BMS1, BOK, BOLA1, BRAP, BRD1, BST1, BTF3, BTG1, BTRC, BUB1, BUB1B, C1QA, C1QBP, C2, C4orf46, C6orf89, C8G, CA12, CACNG4, CADPS2, CALCOCO1, CALM3, CAMK4, CAND1, CAPN1, CAPN2, CAPNS1, CAV2, CAVIN3, CBX1, CCDC141, CCL19, CCL22, CCN2, CCN4, CCN5, CCNA2, CCNB1, CCNC, CCND2, CCNH, CCNI, CCNT2, CCR4, CCR5, CCR7, CCRL2, CCSAP, CCT6A, CD200R1, CD59, CD96, CDC14B, CDC45, CDC7, CDCA2, CDCA3, CDH1, CDH22, CDK1, CDK2AP2, CDK8, CDKN1A, CDKN1B, CDKN3, CEACAM6, CEBPZ, CELSR2, CENPA, CENPO, CEP89, CES1, CFAP57, CFD, CHAC1, CHAC2, CHIC1, CHRNA6, CHST11, CHSY1, CIRSR, CISH, CLASP1, CLDN22, CLEC11A, CLIC2, CLN3, CLPP, CMKLR2, CMPK2, CMTR2, CNIH1, COBLL1, COL1A1, COL1A2, COL4A6, COL6A1, CORO1C, COX15, COX5B, CPA3, CPD, CRABP2, CRAT, CROT, CRYAB, CSGALNACT1, CSNK1A1, CSNK1D, CSNK2A2, CSRNP1, CSRP1, CSTB, CSTF2T, CTBP2, CTNND1, CTSZ, CXADR, CXCL10, CXCL12, CXCL2, CXCL5, CYP2C18, CYP3A7, CYP51A1, DAPK3, DAXX, DAZAP1, DBF4, DBI, DCPH1, DCTD, DCX, DDX39A, DDX5, DECR1, DEK, DENND2D, DENR, DEPDC7, DEPP1, DGKZ, DHRS7, DLGAP4, DLL4, DMXL2, DNAJB9, DOCK10, DPEP3, DPYSL2, DPYSL5, DRC5, DSC1, DSC2, DST, DSTN, DUS1L, DUSP15, DUSP6, DVL3, DYNLRB1, DYNLT1, DYRK3, E2F3, E2F5, EAPP, ECE1, ECH1, EDDM3B, EDN1, EDNRB, EFTUD2, EGF, EIF3G, EIF4A3, ELAVL1, ELMOD3, ELP5, ENDOG, ENPP4, EPB41L5, EPCAM, EPHB6, ERAP1, ERVW-1, EVI5L, EXOSC4, F11, F12, FABP4, FAM110B, FAM177A1, FAP, FAT3, FBLN1, FBXO25, FCGRT, FCHO1, FDPS, FEM1C, FEN1, FGF1, FGF23, FKBP1B, FLT4, FMR1, FN1, FOS, FOXK2, FSHB, FSHR, FST, FUCA1, FUS, FXYD5, FYN, FZD3, G6PD, GABPB2, GABRG2, GAL, GAS7, GATB, GBP1, GCA, GCDH, GCH1, GCNT1, GCNT4, GFOD2, GGT6, GJA1, GLS, GMFG, GNA13, GNB4, GNG5, GNPDA1, GNS, GOT1, GPR137B, GPR155, GPR34, GPR4, GREB1, GSDMA, GSDME, GSTO1, GTF2H4, H2AC6, H2AZ1, H2BC13, H2BC18, H2BC5, H3C10, H3C2, H3C8, H6PD, HACD1, HAND2, HAUS3, HCAR2, HIBCH, HILPDA, HIP1, HIPK1, HIRA, HLA-B, HLA-C, HLA-DQA1, HLA-DRA, HMGB2, HMGCS1, HMMR, HNRNPAB, HNRNPD, HOOK2, HOXA10, HPGD, HPS4, HRAS, HS2ST1, HSF2, HSP90B1, HSPA8, HSPBP1, HTATIP2, HTR2A, IDH1, IER2, IER3, IFIT2, IFITM3, IFNA10, IFNA5, IFNG, IFNGR1, IFNGR2, IL10RA, IL13RA2, IL32, IMPDH2, INPP4B, INSIG2, INTS8, INTU, IP6K2, IRF8, IRX5, ISG15, ISLR, ITGB1, ITM2A, ITM2B, ITPR2, JCHAIN, KAT2B, KCNB1, KCNB2, KCNG3, KCNJ12, KCNQ3, KCTD15, KDELR2, KDM5B, KDM6B, KLF6, KLHL24, KLHL28, KLHL8, KLK6, KNL1, KRT10, KRT13, KRT18, KRT35, KRT85, KRTAP5-11, LAMA4, LAMC1, LAMP2, LBP, LBR, LCK, LCP2, LEPR, LGALS2, LGALS7, LGMN, LHFPL4, LIG3, LIPA, LMO2, LMX1B, LPGAT1, LRIG2, LRP6, LRRC3B, LSM10, LSM7, LSP1, LUM, MAD2L1, MAFB, MAN1A1, MAP1A, MAP1LC3B, MAP2K1, MAP2K6, MAP4K4, MAP7D2, MAPKAP1, MAPRE2, MARCKS, MARVELD2, MATK, MBNL1, MDK, MED15, MED18, MED27, METTL3, MFAP3L, MFGE8, MGP, MICALL1, MIS18A, MKNK2, MLEC, MMP12, MMP14, MPPED1, MPRIP, MPST, MR1, MRI1, MRPL18, MRPL47, MRPS12, MSX2, MT-ND5, MTHFD1, MTIF3, MVK, MXRA8, MYB, MYCBP2, MYCT1, MYL11, MYL12B, MYNN, MYOD1, MYOZ2, N4BP2L2, NAP1L1, NAPG, NASP, NCAM1, NCAPH, NCBP2, NDRG1, NDST1, NDUFA9, NDUFB10, NDUFB8, NEDD9, NEFL, NFE2L1, NFIB, NFIL3, NINJ1, NISCH, NIT2, NKRF, NKTR, NLRP3, NME1, NOP10, NPC1, NPIPB7, NPY1R, NQO1, NQO2, NR1D1, NR3C1, NRAS, NRIP1, NSMAF, NT5C, NTSR1, NUMBL, NUP62, NYNRIN, OAS1, OCLN, OGDHL, OR10Q1, OR4M1, OR5C1, OSGIN2, OSTF1, P2RY10, P4HA1, PA2G4, PADI2, PAFAH2, PAK1, PAK3, PALLD, PAQR8, PARP12, PARPBP, PASK, PBRM1, PCK2, PDE4C, PDGFC, PDK1, PEBP4, PGK1, PGLYRP1, PHC3, PHGDH, PHLDA2, PIK3C3, PIK3CB, PIK3CG, PIK3R5, PINK1, PITPNC1, PITX1, PKD1, PLAC8, PLCB1, PLCB3, PLCD1, PLCG2, PLEKHA4, PLIN2, PLXNA1, PLXND1, PMAIP1, PMP22, PMPCA, PNMA1, PNOC, PODXL, PODXL2, POLE, POLR2C, POLR2H, POLR2K, POMZP3, PON3, POU5F1, PPAT, PPFIA4, PPIP5K1, PPP1R14B, PPP1R8, PPP2R1A, PPP3CA, PRB4, PRDX3, PRKAB2, PRKACB, PRKCH, PRLR, PRNP, PROS1, PROX2, PRPF3, PRRC2B, PRRG2, PSAPL1, PSAT1, PSD2, PSMA3, PSMA4, PSMA7, PSMB1, PSMB10, PSMB8, PSMC6, PSMD10, PSMD12, PSME2, PSME4, PTDSS1, PTGER4, PTPRN, PURB, PVRIG, PXN, QPRT, QSER1, QSOX2, QTMAN, RAB26, RAB33A, RAC1, RAD1, RAD21, RAD51, RAD51C, RAN, RANBP1, RAPGEF5, RARS1, RASEF, RB1, RBMS1, RBP7, RCAN3, RECQL, RELN, REM2, REPS1, RGCC, RGR, RGS19, RGS9, RHCG, RHOT2, RIMKLB, RIPK2, RIPOR1, RLIM, RNASEH1, RNASEH2A, RNF114, RPL23, RPL41, RPLP0, RPLP2, RPP30, RPS14, RPS19, RPS29, RPS6KA3, RPS6KA4, RPS6KB2, RRAD, RSPRY1, RTN2, RUBCN, RUNX1, RUNX3, S100A8, SAA4, SCAMP2, SCAMP5, SCN1B, SCN2A, SCO2, SCRG1, SDAD1, SDHA, SDHC, SDR9C7, SEL1L3, SEMA4A, SEPHS2, SERPINA10, SERPINB3, SERTAD1, SFRP4, SGK2, SGTA, SH3BGRL2, SH3GLB2, SKIL, SKP1, SLC11A1, SLC17A5, SLC1A4, SLC22A23, SLC25A21, SLC25A3, SLC25A6, SLC31A2, SLC4A7, SLC61A1, SLC6A6, SLC75A1, SLCO3A1, SLF2, SLITRK5, SMC1B, SMG5, SMURF1, SNRPF, SORCS2, SORD, SOS1, SOX4, SP4, SP6, SPAG7, SPATA13, SPOP, SPP1, SPRR1A, SPTA1, SPTAN1, SPTBN1, SPTLC1, SQSTM1, SRF, SRSF1, SRSF4, SRSF5, SRXN1, SSRP1, STAT3, STEAP1, STEAP3, STK10, STK11IP, STOM, STOX2, SUB1, SUCLG1, SUCO, SURF6, SYCP2, TAC3, TAF3, TAGLN, TBC1D31, TBXA2R, TC2N, TCEA1, TCEA3, TCHH, TCP11L1, TEAD2, TERT, TFDP1, TFF3, TFPI, TFRC, TGFBI, TGFBR3, TGM2, THAP9, THEMIS, TIMM44, TIMP1, TIMP4, TJP2, TLCD1, TLK2, TLR1, TM6SF1, TMC6, TMCO1, TMED1, TMEM140, TMEM160, TMEM192, TMEM229B, TMEM245, TMEM255A, TMSB10, TMT1A, TMX4, TNF, TNFAIP3, TNFRSF11B, TNFRSF1B, TNIP2, TNKS2, TNNI1, TOMM40, TOP2A, TRIM37, TRMT10A, TRPM2, TSG101, TSPAN6, TSR1, TTC39A, TTYH1, TUBA4A, TUFM, TVP23B, TWF2, U2AF1, UAP1, UBA52, UBE3C, UGCG, UGT2B15, UGT2B28, UNC119, UNG, UQCC1, UQCRH, USP46, UTY, VAMP2, VAV3, VCAN, VCL, VCP, VDAC2, VEGFC, VPS26B, VPS41, WDR1, WDR6, WDR76, WDR77, WEE1, WNT6, WNT7B, XK, XPC, XRCC5, XRCC6, YBX3, YIPF6, YRDC, YWHAH, ZBTB45, ZC3H3, ZC3HAV1, ZFAND5, ZFP2, ZFP36L1, ZNF324, ZNF419, ZNF44, ZNF584, ZNF655, ZWINT, ZYX

Column: ADVS-8-2101458-s013.xlsx-S_Table_8_3_GSE21032-Unnamed_104
Caption: Supporting Table 8.3  Click here for additional data file
Genes (862): ABAT, ABCB9, ABCC1, ABHD17A, ACO1, ACSL5, ACTA1, ACTA2, ACTG1, ACTN3, ACVR1, ACYP2, ADA, ADAM19, ADCY8, ADGRD2, ADGRF4, ADGRG2, ADORA2B, AFAP1, AHSA1, AK1, AKAP8L, AKIRIN1, AKR1C2, ALDH3A2, ALDOC, ALOX15, ALPP, AMPD3, ANGPT2, ANLN, ANO3, ANP32E, ANTXR2, ANXA2R, AP1G2, AP1S2, AP2B1, AP3S1, APOC2, AQP11, AQP9, AQR, AR, ARF3, ARFRP1, ARHGAP42, ARHGEF2, ARID4B, ARMH3, ARPC2, ARPC5L, ASAP2, ASB2, ASPM, ASRGL1, ATAD2, ATF2, ATF3, ATG9B, ATP6V1C1, ATP6V1F, B4GALT1, BACE1, BARD1, BASP1, BDH2, BDNF, BLK, BMP4, BORA, BPGM, BRCA2, BRD3OS, BRINP3, BST2, BTG1, BUB1, BUB3, BZW1, C1QB, C2CD2, C2CD4B, C3, C4A, C8G, CAB39L, CALCRL, CAMK4, CARS1, CASP1, CAV1, CAVIN3, CCDC28A, CCDC71, CCNA2, CCND3, CCNO, CCNT1, CCT7, CD14, CD2, CD34, CD47, CD52, CD58, CD74, CD81, CDA, CDAN1, CDH3, CDK4, CDK6, CDKN1A, CDKN1B, CDKN1C, CDKN3, CDO1, CDSN, CDT1, CEBPA, CELA3A, CENPE, CEP57, CETN2, CGGBP1, CHD2, CHST1, CIART, CITED2, CKAP2, CKS1B, CLASP1, CLDN4, CLIC4, CLINT1, CLU, CMC2, CMTM6, CNN3, CNR1, CNTRL, COG5, COIL, COL9A1, COMMD7, CORO6, COX7A2L, CP, CPA3, CPSF1, CRCT1, CREB3L1, CREB3L2, CREBZF, CRIP1, CRISPLD2, CRYAA, CRYGB, CSDE1, CSE1L, CSNK2A1, CSTA, CTSE, CUTA, CWC22, CX3CL1, CXCL3, CXCL5, CXCR4, CXCR6, CXXC5, CYB5R3, CYP24A1, CYP27A1, DALRD3, DCAF5, DDC, DENND4A, DENND5A, DEPDC5, DHFR, DHRS3, DIPK1A, DLAT, DMC1, DMRTA2, DNALI1, DNMT1, DONSON, DPT, DPYSL3, DSC2, DSCAM, DTD2, DUSP2, DYNC1H1, DYRK2, DZIP3, ECH1, ECPAS, EDEM2, EEF1D, EFEMP2, EFNB3, EFTUD2, EGFL6, EGR1, EIF1, EIF2AK1, EIF2S2, EIF3J, EIF3K, EIF4E, ELL, ELOVL6, EMD, EML3, ENDOG, ENGASE, ENO3, ERAP1, ERP44, ESAM, ETFBKMT, ETV6, EVC, EVI2A, EXOC4, EZH2, F13A1, FABP1, FADD, FBLIM1, FBP1, FCMR, FCN1, FDXACB1, FETUB, FGF10, FGF12, FGF13, FGF18, FGF2, FGF9, FGFBP1, FGFR1OP2, FH, FOXS1, FRK, FRMD4B, FSHR, FUBP1, FUT8, FYN, FZD10, GABARAPL1, GABRG3, GAGE8, GAN, GANAB, GAPDH, GAS1, GATA3, GBP3, GCNT3, GEMIN5, GFI1, GFOD1, GFRA1, GGH, GGT7, GINS4, GJA1, GLRX, GM2A, GNAI3, GNG7, GNG8, GOLIM4, GP1BB, GP9, GPATCH2, GPC3, GPER1, GRAMD4, GRIA2, GRIK5, GRIN1, GSN, GSTM1, GSTM3, GTF2H4, GTF3C4, GYG1, H2AC25, H2BC11, H2BC15, H3C12, H3C2, H3C8, H4C1, HARS1, HAS2, HCFC1, HDAC7, HELLS, HES1, HES4, HGF, HLA-C, HLA-DPA1, HLA-DRB3, HMGCL, HMGN1, HMMR, HNRNPR, HOOK2, HOXA11, HOXB1, HP, HPGD, HPS3, HS6ST2, HSCB, HSPA1B, HSPA5, HTR2B, HTRA3, HYAL1, ID1, IFI16, IFI44L, IFIT2, IFITM3, IFNA14, IFRD1, IGFBP4, IGFBP7, IGSF3, IL13RA1, IL17A, IL1R2, IL24, ING2, INHBE, INS, INTS7, IQGAP2, IQGAP3, ISCU, ITGA2, ITGB3, ITGB7, ITPR3, ITPRID2, IVD, JADE1, JCAD, KALRN, KATNA1, KBTBD6, KCMF1, KCND3, KCNJ15, KCNJ2, KCP, KCTD3, KCTD8, KDM3A, KIF11, KIF26B, KIR2DS4, KIT, KLK9, KRT18, KRT24, KRT5, KRT80, KRTAP13-1, KRTAP21-1, LAGE3, LAIR1, LAMTOR5, LARS2, LASP1, LBX1, LCN2, LCP2, LDHB, LDLR, LDLRAD4, LEPROTL1, LGALS4, LGALS8, LIG1, LIG3, LMO4, LMO7, LMTK3, LPIN1, LRRC58, LRRK1, LSM4, LXN, LYST, LYZ, MAD2L1, MAFF, MAGEA10, MAGI1, MAGI3, MAN1A1, MAN2A2, MAP2K2, MAP3K14, MAP3K6, MAP4K4, MAPK3, MAPK8, MAPK8IP3, MARCKSL1, MAST4, MASTL, MAU2, MAX, MCAM, MCM10, MCM3, MCM4, MDFI, MDH1, MED14, MED7, MEF2C, MFSD2A, MGAT2, MGAT4A, MIB1, MICALL2, MLF2, MME, MMP10, MMP12, MMP3, MNAT1, MPHOSPH9, MROH7, MRPL13, MRPL41, MRPS21, MS4A3, MSH2, MSI2, MT-ND5, MXD1, MYC, MYH10, MYH11, MYL9, MYO1C, MYO9B, NAP1L1, NASP, NAV2, NBN, NCOA7, NCS1, NDRG1, NDST1, NDUFA7, NDUFS7, NEBL, NECTIN4, NEDD9, NEMP1, NENF, NES, NETO2, NEURL1, NFAT5, NFATC1, NFE2, NFKBIE, NIBAN1, NID2, NLRP9, NME3, NME7, NOP16, NPHS1, NQO1, NR2F1, NR2F2, NRDC, NSDHL, NSF, NTRK1, NUDT7, NUDT8, NUP43, OAS2, OAT, OBP2A, OGA, OPN3, OPRD1, OR4K14, OR5B17, OR5K4, OSBPL6, OSER1, OXCT1, P3H2, P4HA2, PAH, PALM2AKAP2, PAPSS2, PARP3, PCDHB11, PCDHGC4, PCF11, PCP4, PCSK2, PCSK7, PCYT2, PDE4DIP, PDIA2, PDIA4, PDK2, PDK4, PDLIM5, PDRG1, PDZK1IP1, PECAM1, PEX1, PFDN1, PFDN6, PGK1, PGM3, PGRMC1, PGRMC2, PHF1, PHLDA1, PIAS3, PIGT, PIK3CA, PIK3R1, PIM1, PIP4P2, PITX2, PKNOX1, PLA2G15, PLAAT1, PLCB4, PLD1, PLD4, PLIN2, PLOD2, PLPP1, PLXNB1, PNRC1, POGLUT3, POLE2, POLR2L, PPARD, PPIF, PPM1H, PPP1R14B, PPP1R16B, PPP1R1B, PPP1R3C, PPP1R7, PPP2CA, PRDX2, PRDX4, PRKCB, PRKCZ, PRPF19, PRR11, PRRX1, PRUNE2, PSEN1, PSMA2, PSMA5, PSMA7, PSMB1, PSMB2, PSMB9, PSMC1, PSMC5, PSMD11, PSME3, PSMF1, PSMG2, PTGER3, PTGES, PTGIR, PTGS2, PTPN1, PTPN12, PTPN14, PTX3, PURB, PVR, PXMP2, PYCR1, RAB33A, RAB3B, RAB44, RABGGTA, RAC2, RAD51AP1, RAD51C, RAD51D, RAD54L, RALGDS, RALYL, RAN, RAPGEF4, RBBP4, RBBP8, RBKS, RBM10, RBM22, RBM34, RC3H2, RDH10, REPIN1, RERG, REV1, RFC4, RFC5, RGL1, RGMB, RHBDF2, RHBG, RIDA, RLIM, RMI2, RNF11, RNF125, RNF14, RNH1, RPH3A, RPL13, RPL36A, RPN1, RPRD2, RPS15, RPS20, RPS6KA4, RTF2, RUBCN, RUBCNL, RUMY2, RWDD1, RXFP4, RXRA, S100A13, SAPCD2, SARDH, SASH3, SCD, SCNN1A, SDHA, SEC22B, SEC24C, SEC61B, SEMA3A, SEMA6A, SERPINA3, SERPINB9, SERPINH1, SGCB, SGK3, SH3BP4, SH3GL3, SHB, SHFL, SHISA2, SHMT1, SHOC2, SIPA1L3, SIRPA, SIVA1, SKP2, SLC10A1, SLC12A8, SLC16A4, SLC16A8, SLC19A2, SLC1A5, SLC20A2, SLC25A14, SLC25A17, SLC26A4, SLC30A6, SLC33A1, SLC38A2, SLC5A7, SLC7A11, SLC7A5, SLPI, SMC2, SMOX, SNAP25, SNRNP27, SNRNP70, SNRPB2, SNRPG, SNW1, SOCS1, SOCS3, SOS1, SP140L, SPCS3, SPEM1, SPINK4, SPINT2, SPTAN1, SPTLC2, SPTSSA, SRC, SRF, SRSF4, SRSF5, SRSF6, SRSF8, SRSF9, SSC4D, ST6GALNAC4, STAT5B, STING1, STK35, STMN1, STT3A, SULT1C2, SUN2, SUPT16H, SURF1, SVEP1, SYNE4, SYNJ1, SYNPO, SYPL1, TAGLN, TARS1, TARS3, TBX22, TC2N, TCF4, TCTN1, TDG, TEX2, TFRC, TGIF1, TGM2, THOC2, THOC7, TIMM9, TIMP3, TJP1, TLR2, TLR4, TM4SF18, TM9SF2, TM9SF4, TMCC3, TMED10, TMEM102, TMEM125, TMEM158, TMEM190, TMEM45B, TMSB4Y, TNFAIP3, TNFRSF10D, TNFRSF12A, TNFRSF19, TNFRSF25, TNNC2, TNRC6B, TOP1, TOP2A, TOPBP1, TP53, TP53AIP1, TP53BP1, TPD52, TPT1, TRAM1, TREX2, TRIL, TRIM14, TRIM16, TRNAU1AP, TROAP, TSC2, TSGA13, TSN, TSPAN15, TSPAN18, TSPAN7, TSPO2, TTC27, TTF2, TUBA1A, TUBA1B, TUBA1C, TUBB, TUBB4B, TUBG2, TXNIP, UBE2E3, UBE2J1, UBXN2B, UBXN7, UGT2B28, UNC5C, UQCC1, USP25, USP45, USP6NL, USP8, UTP4, VAMP3, VAMP4, VAMP7, VBP1, VCL, VDAC2, VDR, VEGFA, VIPAS39, VPS41, WASHC4, WDR83OS, WEE1, WWTR1, XCR1, YAF2, YWHAB, YWHAG, ZBTB20, ZFAND2A, ZFAND5, ZFAND6, ZFHX3, ZKSCAN1, ZMYM4, ZMYND11, ZNF253, ZNF267, ZNF473, ZNF580, ZNF582, ZNF711, ZNF750, ZWILCH, ZYX

Column: ADVS-8-2101458-s013.xlsx-S_Table_8_3_GSE21032-Unnamed_105
Caption: Supporting Table 8.3  Click here for additional data file
Genes (869): A2M, ABCA4, ABCB4, ABCD3, ABCG1, ABHD6, ABITRAM, ACADL, ACKR1, ACKR5, ACY1, ADAM2, ADAMTS1, ADAMTS4, ADAMTS6, ADCY3, ADCY9, ADGRA2, ADGRG6, ADORA1, AEBP1, AFF1, AGRN, AIF1L, AIG1, AK2, AK3, AKAP1, AKAP13, AKAP17A, AKR1B1, ALDH1A3, AMACR, AMPD3, AMPH, ANAPC11, ANKRD16, ANO1, ANP32E, ANTXR1, AP1M1, AP1M2, APAF1, APLN, APP, AQP1, ARHGEF12, ARHGEF6, ARL4A, ARL6, ARMC9, ARSD, ATAD5, ATG12, ATP10D, ATP13A3, ATP1A3, ATP2A2, ATP5F1C, ATP6V1H, AVPR1A, B3GNT7, B4GALT6, BBLN, BCKDK, BCL11B, BCL2L15, BCR, BLNK, BLOC1S6, BMP2, BNIP3, BRAF, BRCA1, BRPF3, BRWD1, BTG3, BTN2A1, BUB1, BZW2, C10orf67, C1QTNF3, C1S, C1orf54, C2CD5, C6orf120, CABLES1, CACNG4, CALHM6, CAMSAP1, CANX, CAP2, CASP8AP2, CASP9, CBLC, CBS, CBX4, CBX5, CCDC51, CCDC71, CCDC88A, CCL25, CCNA2, CCND1, CCND2, CCNT2, CD24, CD28, CD2AP, CD302, CD3G, CD47, CD48, CD55, CD74, CD79A, CDADC1, CDC42EP1, CDC7, CDCA3, CDCA4, CDCA7, CDK13, CDK19, CDK2, CDK4, CDKN1C, CDKN2D, CEBPB, CEMIP2, CEP68, CES3, CGRRF1, CHAD, CHD9, CHMP2B, CHPT1, CHRM4, CHSY3, CIP2A, CKAP2, CKB, CKMT1A, CKS1B, CLDN1, CLDN12, CLDN3, CLMB, CMC2, CNBP, CNGB3, CNKSR3, CNOT3, COA3, COL1A1, COL1A2, COL4A2, COL4A5, COL5A1, COQ8A, COTL1, COX5A, COX8A, CPEB4, CPQ, CPSF2, CPSF3, CPT1A, CPZ, CRADD, CREB3L2, CRIP1, CRK, CRP, CSNK1D, CSPG5, CST3, CTBP2, CTPS1, CTSH, CTSL, CTSV, CTTN, CUL1, CUTC, CUX1, CWC25, CX3CL1, CXCL12, CXCL2, CXCL8, CXXC5, CYP20A1, CYP2J2, CYP2R1, CYSLTR1, DAB2, DCN, DCTN1, DDAH1, DDIT4, DDX5, DHRS3, DHRS7, DNAI2, DNAJA1, DNAJC1, DNAJC2, DNER, DOCK4, DOK4, DOP1A, DRC3, DRP2, DSC2, DTL, DUSP4, DUSP7, DVL2, E2F1, E2F5, ECT2, EGFL7, EGR1, EIF3B, EIF3M, EIF4E2, EIF5A, EIF5A2, ELL2, ELMO1, ELOF1, EMB, EMC1, EMC10, EMC6, ENAH, ENG, EPAS1, EPCAM, EPHB1, EPHX3, EPS15, ERAP1, ERBB4, ERCC1, EREG, ERG, ETFA, EXO1, EZR, F13B, FABP6, FAF2, FAHD2A, FAM114A1, FAM117A, FAM169A, FAP, FARP2, FASN, FBXO33, FEZ2, FGF17, FGF9, FHL2, FHOD1, FOSL1, FOXD1, FRRS1L, FSHB, FUCA1, FXR1, FYN, FZD1, G2E3, GAA, GABARAPL2, GABRP, GADD45B, GADD45G, GALC, GALNT7, GAS2L3, GAST, GCDH, GCNT1, GDNF, GEM, GFER, GGA3, GGCX, GJB2, GJB3, GLRX, GLS2, GLYAT, GMCL1, GNB4, GNG10, GNPDA1, GOT1, GPR180, GPR35, GRB2, GREB1, GRHPR, GRIN2A, GRK3, GRN, GSR, GSTA3, GSTM1, H2AX, H2BC14, H3C10, H3C11, H4C1, HADH, HAUS2, HBB, HDAC1, HDAC6, HEMK1, HENMT1, HEXA, HGD, HGF, HGS, HK1, HLA-DMB, HLA-DRA, HLA-F, HMG20B, HMGA1, HMGB2, HMGN3, HMOX1, HNRNPH1, HOMER1, HOXB3, HOXC6, HRAS, HSD17B4, HSP90AB1, HTR2C, ICAM2, ID3, IDH1, IDH2, IFI16, IFI27, IFI30, IFI44, IFI6, IFIT1, IFIT2, IFNA16, IGF2R, IGSF3, IKBKB, IL10RB, IL16, IL1R1, IL21R, IL24, IL6, IL6ST, IMMT, IMPACT, INAVA, INHA, INSIG2, INSYN2A, IQGAP1, IRF5, IRS2, IRX5, ITGB2, IVD, IVNS1ABP, JAK1, JUP, KCNH2, KCNJ3, KCNK6, KCNQ2, KDELR2, KDSR, KIF11, KIF5B, KIRREL2, KISS1, KLB, KLF2, KLF5, KLF6, KLHL24, KLHL41, KMT2A, KRT23, LAMA4, LCP1, LDHB, LDLR, LDLRAP1, LEPROTL1, LGALS2, LGALS9, LHPP, LIMK1, LIN28B, LIPC, LMF2, LMNB2, LPAR1, LPAR6, LPCAT3, LRRC17, LRRC36, LRRFIP2, LST1, LTB4R, LTN1, LXN, LY6E, LY6K, LYN, MACROD1, MACROH2A2, MAD2L2, MAP2K4, MAP2K5, MAP3K6, MAP7, MAPKAP1, MARCO, MASP1, MBP, MCM2, MCM8, MDC1, MED14, MED20, MED28, MFAP3L, MFGE8, MGAT4A, MGP, MKI67, MLLT11, MMD, MMP2, MMP28, MMP8, MNS1, MNT, MPC2, MPDZ, MPPED2, MRPL3, MRPS12, MRPS16, MSH2, MT1F, MTMR2, MTMR7, MVP, MX1, MXRA7, MYB, MYBBP1A, MYBL2, MYC, MYH1, MYL9, MYO10, MYO18A, MYO6, NAA30, NABP1, NAGPA, NASP, NBEAL1, NCLN, NDEL1, NDUFA1, NDUFA10, NDUFA7, NDUFA8, NDUFS3, NEB, NEK3, NEK9, NFATC2, NFIB, NFIC, NFIL3, NFYA, NHERF2, NIBAN1, NNMT, NOG, NOTCH1, NPAS3, NPBWR1, NR4A2, NRIP1, NTRK2, NUDT1, NUDT11, NUDT21, NUF2, NUMB, NUP133, NUP54, NUP85, NUP98, NUPR1, NUTF2, OAS3, OAT, OGT, OLFML2A, OPLAH, OPRK1, OR1L6, OR5A2, ORC1, OSBPL1A, P2RY2, P3H2, PALLD, PAQR4, PCBD1, PCBP2, PCDHB14, PCNX2, PDCD4, PDE7A, PDK3, PDLIM1, PDPK1, PEX11A, PF4, PGAM1, PGK1, PHF20, PI4K2B, PIGF, PIGQ, PIK3CB, PIK3IP1, PIK3R2, PIM1, PLA2G2A, PLAC1, PLAC8, PLEK, PLK1, PLK4, PLP2, PM20D2, PMP22, PNRC1, POLA1, POLD4, POLE2, POLR2F, POLR2H, POLR3K, POMK, PPARGC1B, PPIG, PPL, PPP1R13B, PPP2CA, PPP2R1A, PPP2R1B, PPP2R2D, PPP2R3B, PPP6R1, PRB1, PRDM1, PRDM4, PRIM1, PRIM2, PRLR, PRMT2IP, PRPF38B, PRPF4, PRRC1, PRRT1, PRRX1, PRUNE2, PSD4, PSMA6, PSMB10, PSMB2, PSMB3, PSMB7, PSMB8, PSMC2, PSMC4, PSMD12, PSMD13, PSMD6, PSMG1, PTH, PTPN12, PTPRH, PXK, PXYLP1, PYCR1, QDPR, R3HDM4, RAB13, RAB39B, RAB3GAP1, RAD51B, RALY, RAMP2, RAMP3, RAP1A, RARS1, RAVER1, RBFOX2, RBL1, RBM42, RCC1, RECQL4, RECQL5, RELB, RELT, REPS2, RER1, RGS2, RHOU, RIGI, RIOK3, RNASE1, RNF139, RNF145, RNF43, RNF44, RNMT, ROMO1, RPL28, RPL31, RPL41, RPLP0, RPN2, RPRM, RPS15A, RPS18, RPS21, RPS29, RPS7, RRM2, RRP1B, RRS1, RTKN, S100A6, S100P, S100PBP, SAA1, SCN9A, SDHAF2, SEC11A, SEMA3A, SEPHS2, SERPINA3, SERPINA5, SESN2, SETDB1, SFI1, SFRP1, SGCD, SGSM3, SIGLEC6, SIPA1L1, SIT1, SIX3, SLC15A3, SLC15A4, SLC25A21, SLC25A40, SLC25A45, SLC2A1, SLC2A4, SLC2A6, SLC35D2, SLC39A3, SLC60A2, SLC7A11, SLCO2B1, SLCO5A1, SLIT3, SLITRK6, SLK, SMARCAL1, SMC2, SMYD5, SNAP25, SNCA, SNRNP200, SNX10, SNX11, SOD2, SORD, SOS1, SP3, SPAG5, SPATS2L, SPCS2, SPCS3, SPG11, SPIN4, SRSF6, SRSF7, SSR2, SSTR4, STAP1, STARD10, STARD13, STARD4, STAT1, STAT3, STK17B, STK39, STX11, STX12, STX16, SUN2, SUPT7L, SUSD4, SYNGR3, TACSTD2, TAF10, TAF2, TAF3, TAL2, TAMALIN, TANC1, TANC2, TAX1BP3, TBC1D15, TBC1D7, TBC1D8, TBCB, TBL2, TBX18, TCEA3, TCERG1, TCF4, TCIM, TEAD1, TEAD2, TGFB1, TGIF1, TGIF2, TGM2, THOC2, THRSP, TIMP3, TKTL1, TLE1, TLR3, TM4SF1, TM4SF4, TM7SF3, TM9SF3, TMBIM6, TMEM144, TMEM147, TMEM14C, TMEM158, TMEM163, TMEM176B, TMEM209, TMEM263, TMEM45A, TMEM59, TMSB10, TMSB15A, TMX2, TNFAIP3, TNFRSF11B, TNFRSF12A, TNFSF10, TNXB, TOLLIP, TOP2A, TOR1B, TP53BP1, TP53I3, TPD52, TPP2, TPPP, TPRKB, TRIM21, TRIM26, TRIM47, TRIP13, TRMT9B, TROAP, TRPM4, TSC1, TSC22D3, TSKU, TSPYL1, TTC39A, TTC7B, TUBB, TUBB4A, TUSC2, TWIST1, TXN2, TXNIP, U2AF1, UBA52, UBE2S, UBFD1, UBIAD1, UBL3, UBXN4, UGT1A8, UGT2B15, ULBP2, UNC5C, UQCRC1, UQCRHL, USH1C, USP13, USP9Y, VAV1, VCAN, VDAC1, VPS13B, VRK2, VSIR, VSNL1, WDR31, WDR6, WNK1, WNT11, WWTR1, XBP1, XPOT, YES1, YKT6, YPEL5, YRDC, YWHAB, ZBTB14, ZBTB43, ZCCHC2, ZCCHC24, ZFP36, ZMIZ2, ZNF101, ZNF138, ZNF177, ZNF219, ZNF302, ZNF358, ZNF366, ZNF428, ZNF875
